Gene lists read by software from the paper's tables and supplementary files (Rummagene). Names were converted to human gene symbols, whatever the organism studied; row order is not kept.

Genes (739): TTC8 TXLNG SMARCA4 TCAIM GLB1L ISG15 DTX1 TBXA2R MAP1A AKNA PRCC JCAD ITFG2 G3BP1 NUDCD1 TRAPPC4 DDX19B VSIR UBOX5 SYNCRIP NSUN2 RAB40C AP2M1 MAN2C1 PPP1R9A ASL GNA15 ATXN7 WDR83 MLF1 PUS7 PRICKLE3 MECOM RASSF5 VPS18 MRPL12 ABCB6 SENP1 LTBP1 SEPTIN5 TOR1B ZNF524 TOM1L2 SKIC2 LYSMD1 AIDA MINDY1 SLC9A1 SESN2 CUEDC2 TARS2 MKNK1 CHMP7 LRRC24 FAM234A WDR3 SEC24A AIP EPHX2 MROH1 SCO1 ATP8A1 HGSNAT FAM171A1 EMG1 WDR37 ARFGAP1 ACOT8 HIGD2A WDR24 STRAP CRTAP CERK AAGAB YIF1B IBA57 ENSA INPP5K AGTRAP MRPL47 TKFC ZBTB49 ARPIN NMRAL1 UFD1 JAK3 ENGASE WDR5B ARHGEF11 ANXA3 MMP28 EXD2 DDX59 TRIB1 DUT CBY1 PRXL2B UQCRC1 UGGT2 AFAP1L2 CGRRF1 QPCTL PLBD1 DDIT4 HCFC1 FBXO22 GBA1 PITPNA CIZ1 HOMER3 TIPRL ASF1A RHOBTB2 KIAA0753 ZFAND4 FKBP3 VNN2 BCL7C LHX6 ING5 SPRING1 SNAPC3 HOXA4 KHDRBS3 NOP53 MBD3 SUGP1 BAG6 SLA MDP1 KMT5A STRADB ARMCX1 PDPR ARSG NUDT15 EIF3B PCGF3 UBXN6 COL6A2 PCYT2 DYRK2 TSKS BBIP1 RILPL2 SH3BP5 CEP250 HES1 KCTD13 THBS3 SOX18 BMP2 MET SCLT1 TMEM126B DGCR6L HS1BP3 RUVBL1 MAST3 SEMA4D CLK3 ZMAT5 PLD2 HOXD4 CCDC25 KYAT3 AXIN1 PLEKHG3 POLR3C SH2D3C GGA3 ZNF471 TBL1X MRPS25 RCAN1 ENTPD1 EGR1 B4GALT4 IMPA1 TPGS1 PRAF2 POLR2E MTA2 PPP1R21 CPEB3 FIZ1 PTPMT1 C4A NXPE3 TSPAN12 ADPRS PHLDB3 CCDC34 SCARF2 YES1 PLEKHA4 OTULINL MUL1 TRIM23 ANKH CACNA2D1 ADSS2 NACC2 WASHC5 MRPS18C SNRNP48 PCBP1 FADS3 LRCH4 CSK DNAL1 CSTF2T SNAPC5 MRPL43 TM6SF1 ZFP69 NLRC5 UGP2 SOBP MAPK12 NSUN5 NRBP2 TRMT44 NUF2 LYRM4 ERP44 LTBP2 TUBGCP6 ATPAF1 PDLIM5 CRLF3 SLIT3 SARAF RMND1 SLC35E4 ECSCR GPR146 TLR6 BTBD1 ITPRID2 GTPBP8 TBPL1 CADPS2 ZNF622 RBFA UTP15 CTPS2 LIMK2 MED22 LAMP2 TRMT11 TUBB CST6 PTPN4 FAM110D ZMYND19 PNPT1 ANAPC1 SLC2A8 CAMTA2 RUBCN INTS14 BRAP TP53BP2 RAB12 LMOD1 LTBR SKA3 AP4B1 FAAH POMGNT1 RAD23A ST6GALNAC6 NUP43 SP2 ZDHHC14 PPP1R3E CNOT12 DEDD PPP2R5E MACROH2A2 MOV10 JAZF1 CNNM2 RAB3D TAX1BP3 PREP PNLDC1 HNRNPLL ZNF383 SESN3 PITPNM2 MKRN2 SYMPK FUNDC2 RPS6KB2 AGBL5 MYO10 KLHL36 FDX2 TPST2 PFKL COL8A1 MCRIP2 RXRB MRPS9 BNIP3 SATB1 ZFAND6 MYL9 KRT10 TRPM4 GPRC5C FANCL TP53RK HDAC2 ELF4 RUSC1 GTSE1 ARMC7 SLC68A1 RAB20 ARID5A MIGA2 FKBP8 SMUG1 ARHGEF25 TBP ATP8B2 HEBP1 SLC26A6 SNAI1 ACSS1 RHOU CCDC61 EFEMP2 SURF1 NFX1 RFX1 TBC1D10A GRAP PRDM15 STAU2 MATN2 DEDD2 WDR18 ACSL6 BLVRA ADGRG6 TOLLIP TBC1D8B ADA ABCB8 TRIM45 U2AF1 TRIAP1 NAPG ATOSB PEX11A VAPA KCND1 FAM20B ZBTB25 KBTBD2 ZNF84 CEP131 WDR25 TIMM8B SFXN3 MTX3 ELMO2 CCDC167 SKI FSTL3 SYPL1 ZDHHC6 GRK2 AMZ2 GET4 ARPC1B NR2F2 MAML1 PPFIA1 KIAA0319L ZNF182 FOXS1 SLC39A8 ATXN10 PLXNB2 SNX8 MOB2 MAP2K4 TP53BP1 HDDC3 NADK2 SMPD2 ITGA7 PRR14 SIMC1 CLTRN RFXAP NOL4L ITM2C INPP5A JADE2 NANS MACROD1 RARG PLXNA3 DYRK1B CRYL1 PABPC4 NOS3 TAB2 DMTF1 KLHDC4 UBD FGD6 PSTPIP2 SARS2 NTAN1 ZNF674 TRAK2 LMF1 KCTD10 DELE1 SPPL3 WDR89 DLL1 LONP1 METTL26 ZNF22 LZTR1 CEBPB LYSMD4 ACVR2A GMDS EIF2B1 PLAG1 LSM4 DXO MECR MTHFD2L CCNYL1 DCTN5 PPP1R16A ALS2 PTCD2 SSH1 BTG2 PDGFRL GPM6B GFUS RHBDD3 ZNF451 QTRT2 RTCA ASPSCR1 PSMC4 GRK4 CDC123 RRP1 TSPAN6 SNX15 NOC2L ZNF569 EIPR1 GLI4 FBXO42 PXK MAPRE3 BID P3H3 ITGA5 PPP1R16B ABCB10 CMBL THRSP HP LPCAT2 PACRGL PDCL3 DPYSL3 SNX14 TUBG1 EIF4E3 ST3GAL3 MFN2 DCK TGFBR1 RASGRP4 GLRX5 SRP19 LYRM1 GK5 SPIN2A AQP1 CCDC22 GPAA1 TNPO3 EIF3F MRPL17 EFEMP1 ZNF112 MLLT6 MORC2 UBP1 YARS2 IFT54 TTLL12 MIER3 STEEP1 PARP10 GLYAT PLCD1 GLMP BMI1 PEX13 SLC13A3 GPD2 STK25 MRPS11 SEPTIN8 RNF123 MAP3K2 SLC25A25 HESX1 RARA HOXB8 DENND4B VEGFB LAMA2 UBXN11 NEXN SGF29 HOMER1 YJEFN3 DYNC2I2 ANKRD13D RIPOR2 EGLN2 SPON2 ZC3HAV1 OSGEPL1 TIMM9 TSPAN11 UCP2 HGH1 ZNF70 SELENOO MITD1 CD320 OGN DEXI PHC2 CFAP54 BLCAP NDOR1 TWNK RABGAP1L PDE4A DERA ITGA3 MUS81 HCRTR1 VPS37A ERCC3 PPAN DCAF10 AP1G2 SNX12 RAD1 NR1H3 PLBD2 POLR2G ZNF366 MRPS15 PLCB2 ATP10A RAB31 GDPD3 GOLPH3 D2HGDH ABHD1 EIF4E ITGA2B FAM199X BCL2L1 TRAF1 SLC25A29 DNAJC5 DSN1 XAF1 DZIP3 BACH1 URB1 PIK3R3 CHTF8 POMK BTBD19 SERPINB6 MRTO4 GINS1 RNF25 COG1 LRRC45 GCN1 PRKD2 NEURL2 SIPA1 KATNA1 TRAF6 ZNF18 EVA1C TMSB15A MRPL2 DCUN1D2 ABLIM3 MZT1 EIF4ENIF1 ALG12 TRAPPC13 CPNE5 WDR75 SHQ1 RNF180 TERF2 MBNL3 POLR1E PDK3 ACVR1C SPRYD7 PCK1 LZTS1 TCTN1 RAPGEF3 AUP1 TAF1A SERPINB8 PDLIM4 SAP30BP RNF150 ASS1 POGZ AGO4 MAP3K11 RHEB SIRT6 DYNLRB2 RUVBL2 MGST3 LIMK1 TPST1 MAP4K2 FBXL6 LDLR SLC12A4 COL16A1 PHF8 TBCA ARPC5L SMPD4 HIVEP2 TIMM50 FAR2 MLF2 HAUS7 FAS PDE12 ZNF575 PROSER2 USP39 MCU ZNF438 GNAS PITRM1 VSIG2 MED24 RNF126 RABGGTA TSLIG3A ATG4A ZNF248 KLHL26 MRPL48 ADAMTS15 CRY1 MKS1 HSD17B7 MTUS2 CAMTA1 ACYP2 BCAS4 SSX2IP BACE1 ARHGAP4 RPUSD1 AOC3 SERINC2 KPTN ARHGEF3 RNF2 TNIK CTDP1 VPS37B UBA6 ILF2 MTO1 UBE2G1 CARNMT1 HOXC4 SMIM10 ERLEC1 FGL2 SHE COQ10A ACTA2 ALPK3 QSOX2 TOM1 B3GNT3 PEX3 SLC25A5 PALD1 ARMH3 METTL9 METTL22 COL12A1 TGFB1I1 GPR107 PYCR2 VARS2 KMT2D ZDHHC8 SP110 S100G B3GNT9 COX14 GUSB
Column: 40104_2025_1265_MOESM3_ESM.xlsx-IMC_VAT_SCKvNK_DEG-Unnamed_0

Genes (1984): LTA4H PLEKHG3 CDK2AP1 SAMD4A STT3B EML5 IARS1 TSNARE1 NFATC3 GFOD2 MIPOL1 BCKDHB SUGCT PBX3 GLYAT B3GNT3 SATB1 PUF60 ALG12 SLC25A22 EIF3G IFT81 TOMM6 PPRC1 VPS26C ESRRA AP4B1 RMC1 CBR3 PPP1R3E CHML MPST CYBC1 MET NEO1 PTGIS TAMALIN TMEM167B BCL9 CTC1 CDYL TMEM97 AS3MT HAUS6 MEAF6 ZAP70 RCBTB2 ALKBH8 ARPC2 WRNIP1 MRPL45 PIDD1 TBC1D8 ETS2 MID2 RPS6KA4 PCCB MATN2 PKNOX1 ORC4 PITPNA ERCC1 RHOBTB2 RASA2 CCT4 PRKCH LETM1 POGLUT1 HECTD2 GATA2 KAT8 PALLD AIG1 ZNF175 FYN CHCHD5 B3GNT9 GCSH TBL3 CDC42EP5 C1QC WWP2 SLC35E4 MAN2A2 SEC13 KLHL8 ANKFY1 LAPTM4B CSNK1E MPDU1 RILP PNPLA6 PLPBP URI1 INTS5 TTLL5 TXNRD3 SNX25 CYB5R5 LRRC59 PPP1R9A DIS3 CNDP2 RHOU PDPK1 OGFR TBC1D8B PSMD8 CHST1 ATP5MC1 TUFM DCAF11 WDR81 PCBD2 PREP GK5 CHPF2 GADD45GIP1 PIGG PPP5C PGBD1 SLC35B1 IMPA1 PLCE1 GLCE MAP2K5 PRKAR2A STXBP4 NDOR1 CHMP4A LPCAT2 IFRD2 ZNF512B SMIM20 DPY19L1 A2M POLD3 ILRUN COMMD5 YIF1B TBL2 ALAS1 GFRA2 AP2S1 IL2RG SMAD2 SNU13 KCNK17 GNA15 SHISA4 IL4R SRCIN1 MARCHF3 EFNB2 PLK4 PDSS2 TATDN1 SIRAL2 NSMCE4A THG1L CEP131 DCPS PHF10 CPLANE2 PRKCB MED30 IDH2 MRPL21 ATG7 FOXO3 ATF6 BMP4 SPAG7 LAMA2 TSEN34 GCLM FBXO22 KIAA2013 GRWD1 EGLN2 IRAK3 MAPK12 PTPDC1 EPHA2 MRPL40 IMMT RHBDF2 RNF169 MAOB GMPPA ZNF18 TYROBP CR2 STX8 IP6K1 AFG2B APBB1IP PSTPIP2 RCHY1 GSPT1 GMPS STX4 FSCN1 SSH1 THAP6 GPAM DPH5 DCUN1D2 HIRIP3 DDX10 TMEM147 PRPF4 ELP6 PEF1 GSR QDPR TENT4A RNF34 PLAT ACADSB GSTT1 SLC17A9 TMEM237 PIGS PMM2 AGPAT1 INPP5B LYRM2 PDE1B CARF SFT2D2 TAF5 SPI1 ERGIC2 DHRS3 MRPL12 RANGAP1 CEBPB RFX1 TNS3 CACFD1 SH3TC1 HINFP DDX19B HACD1 FOXO1 ADAM9 UGGT1 HSPA14 MEIS2 RPA3 RPL7L1 KCTD13 RBM4 FAM174A RENBP MINK1 RPS6KA5 CD300A PTK2B MZT2B MLLT3 HSD17B8 COMMD1 HEBP1 MMAB TRAF7 ATPAF1 PYGB MAMSTR ATP8A1 ARHGAP4 SMU1 PRKRA FAM53B EFCAB11 ADAM15 ZNF382 ACTA2 KLHDC1 GLRX5 CEP128 SIMC1 CSNK2A1 POLR3H MACROH2A2 ZDHHC3 ALKBH3 ITGAM GALNT15 ARFIP1 ZBTB11 HEXD PTBP1 PAFAH1B3 ICE1 ZNF777 PDZRN3 ZNF12 GYG1 MTX1 S1PR2 SRBD1 KLHL36 DVL2 UBE2D2 DISP1 EXOC8 TUBG1 PARD3 MOSPD3 SLC4A4 XPOT THSD1 ABL2 GPC1 MFHAS1 NFIC BCORL1 TMEM131L GMIP ADPGK MLF2 ARPC1B PGAM5 XPO4 EXD2 CYB5R1 SLAMF7 ATG5 ZFYVE9 BTBD1 FAR2 ZKSCAN7 ZNF513 BMP1 PBX2 NNT RBM10 SBNO2 HOMER3 SHB CD68 NDST1 VCAM1 PPIP5K1 SEPTIN4 ENOX1 CRPPA ERAL1 PLPP5 ZC3H12C ARSG MIIP INKA1 EXOSC10 URB1 FGD6 TXNDC11 HPS1 ILF3 FAM20C MAP3K11 KLHDC8B PSMB10 ZNF25 MMP19 AXIN1 TAF10 PITRM1 MAGED1 MRRF RAPGEF3 AASS LYSMD1 MATK POLR2G MAN1A2 COPG1 MYO19 AKNA PLGRKT FN3KRP NDUFS2 DCAF4 SYK SMO RABGAP1L TACC2 RAD23B POLB IQCB1 CKAP4 SART3 PSMD4 TBC1D22B SPIRE1 SEC24C EXOSC2 E2F3 COA1 NELFE EHHADH YBX3 FBLN2 RNF150 AFAP1L2 GNB3 AHCYL2 WARS2 ARL2 TOMM34 HGS NEK3 TRPV2 NFS1 DTYMK RPS6KB2 TMEM170A SEPHS1 SLC29A2 HCRTR1 SIL1 VRK3 SAP30L ALG8 SEC11C SHE ZNF770 RNFT1 TUBB6 FCSK MSTO1 MRPS16 OTUD4 NSF STX5 BANF1 P3H3 TMEM161A UST GMCL1 ZNF614 HIP1 MED12L RNF25 FXYD5 FOXS1 UQCR11 GNA13 DOCK2 GPC6 HNRNPLL HSF1 ABITRAM ERF TNIK UBP1 ERP29 UNC5B TOM1L2 PACC1 PAFAH2 ETNK1 SLC39A6 LRRC8A HEATR1 CFAP36 DGUOK LARP1B SCIN GALK2 NCSTN VEGFC SBF1 ACTR1A DNAL4 RARS2 UBE2M LCOR NSMCE1 RAI14 EHMT2 CD83 PLPP2 ZNF212 SMPD4 EFHD2 DZANK1 TOR1B RSPH3 ARSA MTG1 BLOC1S2 DNAJB12 TIMM29 ACVR1 TSEN54 LCLAT1 TLR4 RCOR1 TTLL4 DUSP10 BCS1L TMEM260 EEIG2 PTDSS2 POLR3D PYCR2 TYK2 EEFSEC VBP1 EPHX3 KIF1C KMT5A CCDC86 KCND1 DOHH KRT10 GAS2L1 DGCR8 MED22 WDR89 UFD1 PAAF1 ADGRG6 NOTCH2 ZRANB3 CCNY PDE3A UCK1 FDX2 UBL7 PLAU MRPS26 CAMTA1 ATG4A PREX1 WWC3 CERK TMC6 MEIS1 ZNF358 SOAT1 DGKA FGF10 MRPS35 ENY2 KLHL29 SSRP1 ALDH5A1 MLEC MRPS33 EIF1AX CRLF3 BBS9 BAX GNB1L CEP162 NLN ST6GALNAC4 TSPAN12 PCGF2 TPP2 RNF157 AHDC1 ATXN10 LCP2 UBE2N CAPG UBXN2B GRK3 SLAIN2 PRRX2 NEK6 HGSNAT TECPR2 ADAMTS10 GPS1 GSDMD SSX2IP SSH2 NT5C DTNBP1 RFXAP ZNF197 TRIM38 TRIM59 GANC ASCC1 RBAK UCHL3 FKBP11 HIVEP3 PURB ENPP2 AAGAB ASL LIG1 ATP23 PGM5 ALYREF TOR1A ZZEF1 CATSPERG HOMER1 PARP8 LMBR1L TMEM126B KCNK3 ZNF268 MTCL1 SHFL SETDB2 COMTD1 REXO2 ARPIN PPP2CB ERRFI1 LAMTOR4 GRK4 DNPEP BLVRB PSEN2 AGTPBP1 LSM4 SERAC1 MED10 GEMIN6 DUSP8 PIH1D1 PUS1 LRIG3 UBTD1 COLGALT1 NOL12 RRP1 KCNB2 B4GALT5 SLC25A17 GPR107 GUSB FARS2 RARA CDC42EP2 ZYX ATP13A2 MVK SYT7 ETF1 NEDD8 LRSAM1 VNN2 MAPT WDR24 TMEM164 VPS33B PDRG1 FEM1C HSPH1 CDH11 TSNAX FKBP4 FAM110D TRIM33 SHMT2 ERC1 FAM193B MAP3K14 PSTPIP1 FGR UBE2S TIMM23 TEP1 CD5L IFT57 CDK5 RNF145 TBCA PC HP SLX1A DIPK2B ITGAL GRAP NSUN5 MAP2K4 SLC9A9 RAD23A ACOT8 HEXIM2 SPON2 FOCAD TSPAN11 ZFAND2B MIF SPHK2 TIPE2 ATOH8 RAB7A PHOSPHO2 PSMG4 AEBP1 MANBA KCTD11 ELOB BTBD10 PFDN6 RASGRP4 TARBP1 FBXO34 AVEN LPCAT3 MED31 REXO5 DEPDC5 BAHD1 TFB2M SCFD2 SNAI2 BBLN TRMT44 IFI30 EGR1 ATG4D SH3BP5 ADAMTS1 MIER2 PRORP EBF4 PRKRIP1 STX3 PEX5 ULK3 HIRA MTCL2 ATG9A AKIP1 RBM47 CFAP91 SEC61A1 EIF4ENIF1 NAE1 GJA4 DENND1C RPN1 TOP3A HHEX DTX2 SCAMP4 USP35 GATD1 UHMK1 PYGL SERPINB6 SLC25A29 FBXL15 ACCS SLC37A2 SNRNP35 PPARD MAPKAPK5 SUGP1 AP1M1 KHDRBS3 REEP4 BRAT1 TAF4 SH3BP4 HMCES PRKD2 FSBP SAE1 THAP3 ANKRD13D UGP2 TADA2B TMEM117 SLC11A1 DNAJB11 MRPL27 TP53RK CLPTM1L CUL3 NEMP1 UBA2 TGIF1 KIF9 NMRK1 MAP3K10 ZYG11B MTO1 RECK GRAMD2B ATG101 IKZF5 GNG7 AAAS CCT7 RBM15B TSPAN18 VAMP8 KIAA0319L NR2C1 SEC24B MYD88 TWSG1 SLC25A39 HIGD2A FGL2 PSMD9 IL18BP SLC35D1 TRIM37 DEAF1 UBE2T MRTO4 BTC TOLLIP ZDHHC14 POLR2D ZDHHC2 CDK5RAP3 NDUFAF5 TAPT1 ZBTB18 RAD51D LSM11 NDUFV2 CCDC85C COPS3 POLR1H PSKH1 PSMC3 NXPE3 ARAF ZMYM2 TRAF3 LDLRAD3 CCDC167 NAIF1 NAT9 KANSL3 HMG20A RAP1GDS1 SF3A2 TCP11L1 FBXO42 RNF180 DARS2 COG7 VPS52 FBXL6 NOS3 SELENOO RAP2A SGSM3 SNRPB2 ZNF236 LIN37 CASKIN2 TPM2 RXRB HDAC2 HMOX2 VSIG4 C2CD2L RPS6KA3 NEXN LMBR1 MYBL2 AMBRA1 ATP8B2 KANK3 CEP68 AGBL5 THADA PROCA1 HERC3 SCARB1 DUSP15 ADGRL1 SH3YL1 NPR2 CELF1 CHST7 CCDC22 MACROD1 MORF4L2 ALDH4A1 CARS1 MLLT6 FLII HSD17B7 HPS4 GCC1 MTA2 SKA2 CYB561A3 PPAN PGAP2 BCAR1 SLC41A1 MRPS17 ZFTRAF1 LONRF1 LTBR NUP155 BCL2L12 STXBP2 ZNF787 NAA60 MEX3B MFAP2 NACC2 B4GALT4 TIMM50 SPIDR LSM1 TMEM67 COPS4 CLCN3 GPR155 IFI35 CUTC EFNA2 GK MFAP4 VPS37B MAPRE3 TBC1D10B MBOAT1 DOP1B ZNF704 OBSL1 MARCHF6 DDR2 RSU1 CTPS2 PKM CENPF RPF2 CSRP1 CUL7 MCCC2 MIER3 PLBD1 PHKG2 TRIR CPQ TFEC PPP1R15A EMP2 PRDM5 HDAC6 ARAP2 ACVRL1 STYX NAV3 ANGPT2 TMEM232 LBR CARHSP1 MZT1 PKIB NUBP1 PPTC7 DEPDC7 SGMS2 OTUD7B NEMF ISOC2 CKAP2 SLC9A1 ZFAND4 PRKCA RAB27A PCTP KANK1 CDC23 USE1 MICU2 APBA1 FAM117A TC2N DGKZ RALA SEPTIN5 DCHS1 MMP28 ARV1 RNF2 LRRC42 MAP3K6 ZC3H12A TEX9 MED27 TERF2 ZNF202 ABCC1 DYNC2I2 UBALD1 PLXNA3 MVP SLC75A1 STAU2 ZNF622 SNX8 PLAG1 PLXNC1 ABHD14A STK38L SDC4 CMPK1 UTP18 TEFM EEF1E1 SMCR8 RAB32 MAN1B1 RARG ARSB TRMU PIGQ PPP1R16A FLVCR2 TAF6L PGGHG CLTA GMDS MALSU1 FASTK ZNF318 ECT2 ORAI3 ORC6 HRAS AGTRAP HES2 CCDC107 TAF1C DUSP11 AP3D1 CNN2 INO80B CFAP20 IL17RC FDXR SEPTIN8 HCLS1 AMT VPS26B FIG4 TMEM167A RBCK1 ETFBKMT RNF130 SYTL2 CZIB SMPD2 HGF MAOA PARVB LYRM4 KLHL2 KIF16B OGDH TRIM4 PELI1 TOR3A TMEM65 DKC1 GFM2 NDUFA5 RAD9A TMEM11 SAMHD1 SLC12A4 NDUFV1 NOC2L STX18 ITFG2 PRMT5 PLA2G7 TRPM4 CGRRF1 MED29 TRIM45 WHAMM DAXX VSIG2 NUDT3 OSBP CPM UROD DPY30 CARNMT1 PXMP4 SPPL3 QARS1 DTX1 ABHD17C VASH1 TMEM106C MOCOS HAGH ZNF655 LARS2 GTF2H2 ACYP2 ABHD4 AMFR UBE2E1 UQCRC1 HERC6 PPCDC ZNF653 PKD2 WDR97 AREL1 SLC2A13 NOL4L ANKS3 COA8 MYO1G MCRIP1 PPP6R1 SLMAP FBXO32 NAGPA AFG2A DDT DTX3L ZNF524 PPHLN1 CDIN1 AIP GTF2IRD2 ADI1 VSIG8 HCCS INTS6 AVL9 RAC3 TMUB1 KLHL5 ME2 CMC2 WDR83OS THY1 NR1H3 ST7L CEP83 HEATR6 SPG21 DOK2 GLTP NAA50 BIN2 GAMT MAP3K3 HMGN1 RECQL5 PLCG1 LMTK2 DPYSL3 INPP5K CCDC171 NXF1 NAA10 KIAA1191 NCAPD3 ATP9A ATP6V0A2 PTPN18 HESX1 NDUFS6 PTPRE TPRA1 STK25 DAPK3 EFS SLC35G1 MAST2 ARMC9 E4F1 DIMT1 SNRPD3 FOXRED1 CMBL RABEP2 RSAD1 FLOT1 ADCK5 COPRS PLEKHM3 SKIC8 ENO3 CENPM DNAJC11 MITD1 BCDIN3D CTPS1 RNF126 BPNT1 MCOLN1 PDIA5 CYP26B1 UBE2G2 AMZ2 ARFGAP2 CLEC12A MLYCD TSC2 SERPINF1 GPR137B CNTN3 IL1R1 ZNF654 ATRIP BMPR1A WDFY4 ZBTB17 RAB4B NOD1 HABP4 NHSL1 CIAO2A MCM9 CASP3 SH3PXD2B GTPBP8 ERO1A COQ2 SOX18 HS1BP3 ST3GAL4 LGALS4 NEU3 TMEM156 TENM3 B3GAT3 LHX6 MRPS11 MSH2 CRACD CELF2 RNF125 VMA12 PPM1D KHK PLCD3 DNASE2 ATN1 EIF2AK3 ZNF84 GAS7 TSPAN3 MID1 TRAPPC9 ADTRP ZBTB34 DRG2 B4GALT3 EXO5 ADAMTS9 STEEP1 CD84 TNIP2 GSTCD DNM1 ZDHHC7 GARS1 RYK ITGAV LIN52 NTAN1 FAN1 SPATA24 BFAR GSK3A NAA20 POLR3K HOXA7 PRPF40B AP1G2 SURF4 ELP4 CPD SELENOF OPLAH TMEM131 PFKP TP53BP2 LRRN2 NTN1 ERP44 ZNF311 JDP2 SUCLA2 ZNF391 PPA2 CIZ1 SKI RALGDS FUT8 ADNP PSMB7 DMAC2L SIVA1 RAF1 SFXN3 G3BP2 TES CCDC102A ASB8 ZDHHC5 TAF8 PPP1R8 OLA1 NOL3 PDCD2 ACSF2 RHEB USP14 ANKLE1 MED6 PPM1H AQP1 FKBP8 DUT NR2F1 GRIPAP1 WWP1 LRRC57 TSR3 SEC23IP FAM219B MRM1 THAP4 ACSL6 TRMT5 ACAD9 ARMC6 INTS7 SETD4 TBXA2R SCARF2 ZFX POLR2F SCAMP3 ASB11 MIB2 CXXC1 TTLL12 PDE8A CNEP1R1 SKP2 CCDC3 JADE2 SKA3 SLC41A2 FDPS EIF4B TMEM129 TMTC2 CCNYL1 BICC1 TCTN1 CHST3 SNX11 IMPA2 GABPA PINX1 HIKESHI PSMB3 MAML1 WASF2 EFEMP1 GUCD1 RARRES1 IFT25 SPATS2 ZNF598 SEMA4C ZNRF2 RFC2 ZNF23 GRB2 KANSL1L ARMH3 PCGF3 RNPEPL1 CHFR C1GALT1 SUMF2 CCDC34 CSTF3 GSE1 ACBD6 NTPCR ENTPD1 CASP9 IFT52 CCND3 ZCCHC2 MRPL42 FBLN5 NDUFS7 AOC3 TP53I13 CDK2AP2 BLOC1S1 MICAL3 KATNB1 PRODH EIF3L MOV10 SACS HEATR5B SLBP PEX14 NDUFAF4 BBIP1 MTR MRPS27 CYP7B1 EIPR1 TMEM225B STRAP ZGPAT MRPL35 EHMT1 STK40 PPP1R2 ABHD1 MRPL11 COG8 DCK SRSF3 MAP4K4 CHTF8 FARSA QTRT2 PLSCR2 TBC1D24 ERN1 TRANK1 CCN2 PDK3 LRP5 MIMS1 FAAP24 HYCC2 CAPN2 SIX1 PAWR ACOT4 DNAL1 NOC4L ACTR8 PSTK TOM1 CCDC127 ACAP2 MAP4K2 PTOV1 IPO11 MEF2B HNRNPC SLC30A7 RNF217 NPTN EME2 HOXC8 PARP6 CD44 GBA2 TIMELESS VANGL1 MCRIP2 TNXB YIPF3 DPH6 QRICH1 SLC20A1 RHOF YAP1 MXD4 LMO2 CCDC30 TM7SF2 EDN1 GYPC SINHCAF TRERF1 NF2 EEF2K STING1 SNRNP48 HIBADH CARMIL1 DRG1 HAUS2 NOTCH1 RCC1L SMAD3 RNF187 TRIM27 UBN1 ZNF410 PELP1 ELF4 ESD ABCB6 MAN1A1 CRIP1 TSLIG1 DCTD FBXO36 G2E3 YTHDF1 SLC26A6 RIPOR2 SYPL1 MGMT PHTF2 MOB2 WDR5 MCMBP SLC39A9 SIPA1 SCLT1 ARHGEF18 ABCB7 CRELD1 TMCO4 GLI3 PFKL PPP4C TRIOBP ZBTB1 GCN1 ABHD12 NEURL2 EIF2B3 YEATS4 MORN4 SPSB2 LRRC1 ATXN7 SLC30A5 ADAMTS15 LONP1 CUL9 DEDD NLK CMYA5 ATOSB KATNBL1 PIP5K1C AGO2 KHNYN XTBD1 HTT TMED1 EIF4EBP1 RAB28 ZNF782 UBA6 RNF40 DIPK1A MRPL22 ICA1 GPR183 ANKRD13C MARCHF5 SNAPC1 CLCF1 PCSK6 PYCR3 ZNF41 BRMS1L IDH3B IER5L ARHGAP15 RBM19 GCNT4 STOM CD320 BTRC RPH3AL RCBTB1 TECR CDS2 LMNA RAD1 PSMD5 PID1 WDR37 ZFPM1 TENM1 PMF1 ZC4H2 TRIM47 ADSL CSK MGST2 ITGA3 NOX4 KIAA0753 GTPBP4 PCSK7 COX16 EXOSC5 MED25 ZMYM3 PPIC PPP1CA COQ5 ARFGAP1 KLHL13 PLAUR RANBP1 ZMPSTE24 FAF2 POP7 ITGA2B NDUFAF8 SDF2 ALCAM DCTN5 XPNPEP1 CCDC28B MCUB TXNL4A GTF3A ARRB1 ZNF419 TBCB TFG EVI2A MRPL18 MIA RMND5B GRK2 POLR2I FAAH MAP3K12 SLC35F6 TOM1L1 MRPL51 APEX1 ZNF277 MRGPRF SLC39A11 GTF2F2 PAK4 RP9 ARL8B CAPS NHLRC3 MARK2 ATP2A3 ADCY7 ZMAT5 IPMK BORCS8 SLC25A25 FBXO28 LMCD1 CLECL1 ACKR4 PTCD2 SLC4A7 ZNF570 UBE3D MBD1 TNFAIP8 PLAAT3 CCDC191 PIM1 COTL1 EML6 CFB S100PBP FAM234B TBC1D22A RUSC2 KLC4 KLHL11 CHIC1 KPNA6 MCU GCFC2 MUS81 SLIT3 VTI1B ELMO2 KLHDC10 ECSCR NAT10 ADAMTSL5 CHID1 DENR METAP1D PLCD1 PACSIN3 SLC66A2 SLC12A9 NCLN SAMM50 KIF3C POLR3B TMEM161B SH3KBP1 PRELID3B CCDC106 TRIM28 ACAA1 B3GLCT ZNF593 ITGA5 SLC68A1 KRTCAP3 SACK1H RAI1 SERPINB8 NFYC BID TCF3 SPRING1 WDR25 INPP5D TRADD RNF111 NCKAP5L UBE2D4 SPCS3 NME6 HSD17B11 COX10 YAF2 MKRN1 DPH7 NMRAL1 TSKS ADGRE5 ERI3 EFL1 SDF2L1 LITAF POLR1E ERMP1 ANAPC2 DBF4 PAK1IP1 DHRS7B FADD AARS2 ID2 MAD1L1 SLC35E3 TMEM165 NPM1 RNF115 LOXL2 LYPLA2 TLCD3A COL12A1 ST7 ZNF484 CDADC1 RMP64 WRN TSSC4 SNX19 TRIB1 NOM1 RRAS2 COX4I2 MRPS2 RAB31 PTPRJ RRP1B ANKRD28 YRDC ENGASE ZCCHC17 DMAP1 TFPT AFTPH COG5 NFKBID FAM174C ZBTB2 ELMOD3 STRADB STK4 COPZ2 GPX1 SLC49A4 TCEA2 CRYL1 DPCD RANBP9 FAM168A MSRA FKTN UQCC1 FKBP15 GTF2F1 ACACA OSBPL6 RHOC EIF3H POLA2 DQX1 NAPG ATP6V1B2 RNF144B FLYWCH2 CTNNAL1 ANAPC4 ZBTB21 KDM3B MADD MFAP3 LNX2 SEPSECS PSMA1 CAPN10 SLC38A6 RBM41 HOXD3 ANKRD29 GRHPR MAPK14 THYN1 TBC1D10A PHKA1 MRPS28 GMEB1 MRPL37 PPAT ATG2A RCN2 DDX55 BLNK MAN2C1 POLR1D DHRS4 EBNA1BP2 LRRC8D NFKBIZ CTIF PRIM2 RPUSD1 FMO4 ZWILCH UBAP1 GPX8 H2AZ2 HMBS MCPH1 STRIP1 NOP53 ST6GAL1 RCL1 TMEM236 TTC27 PEX11B GDAP1 RMND1 IBA57 ZNF574 SURF6 NGLY1 EPS15L1 DOK5 KLHL17 BCKDK AGRN ECD GNL3 IFNGR2 TNRC6C PRKAR1B HDDC2 PLK1 RAB34 HNRNPAB TRIM7 PDE4D IL27RA PACS1 DTX4 STARD3NL DYNLRB2 UBXN6 MBOAT7 PRMT1 ANXA7 SCAF4 ABT1 SLC8B1 OXSR1 FOXP4 ILF2 POLR1A NUDT22 TPST2 PTPMT1 RUVBL2 MOSMO TPK1 MSL2 FEM1A ZNF532 HEXA CMAS EXOSC7 ICAM1 SELPLG SNRPA1 CACNA2D1 DDX41 CDAN1 PDGFD TRAF3IP2 CD55 TSN PTH1R LRRC24 ALAD RAB11FIP5 TMTC4 DPY19L3 ATP6V1C1 FHL3 RMDN2 ATG13 DNAJB5 CLK2 C4A VEGFD PHF21A PLA2G4A VPS45 BOD1 ITGB1BP1 RANBP3 PPIE SFXN5 CAMK1 MRPS30 CCNG2 DERA ZBTB10 ZNF8 CNKSR3 RUFY1 BRWD3 NFU1 ANAPC10 ZNF692 PRCP NF1 GCH1 PRELID1 RCAN1 ANKIB1 P4HA1 MAIP1 PIP4K2A BZW2 ZNF445 HDHD2 GSDMB LRRC8B METAP1 RNF181 VWA8 SIRT7
Column: 40104_2025_1265_MOESM4_ESM.xlsx-EC_VAT_SCKvNK_DEG-Unnamed_0

Genes (34): JAM2 IGF2 PTPRM CSF1 FGF2 COL6A2 CD99 COL6A3 THBS2 CDH5 THBS1 LAMA4 ESAM COL1A2 CCL14 LAMB2 PDGFB GAS6 LAMA2 LAMB1 ANGPTL4 LGALS9 COL4A1 CXCL3 CD46 LAMC1 FN1 COL4A2 VEGFA APP PECAM1 SPP1 PTPRC COL1A1
Column: 40104_2025_1265_MOESM5_ESM.xlsx-NK_SAT_CellChat-ligand

Genes (19): KDR CD99 ESAM CD74 JAG1 ACKR1 CD44 FGFR1 JAM2 CSF1R CD36 MRC1 PTPRC AXL PECAM1 CD47 PDGFRA CDH5 PTPRM
Column: 40104_2025_1265_MOESM5_ESM.xlsx-NK_SAT_CellChat-receptor

Genes (15): F11R IGF1 VEGFA CDH5 SPP1 CRYGC ESAM FN1 PECAM1 PTPRC PTPRM THBS1 CD99 CD46 APP
Column: 40104_2025_1265_MOESM5_ESM.xlsx-NK_SAT_CellChat-pathway_name; 40104_2025_1265_MOESM5_ESM.xlsx-NK_SAT_CellChat-Pathway

Genes (48): JAG2 LAMC1 LAMA2 CCL14 VEGFC EFNB2 SEMA6A LAMB2 IGF2 CDH5 VEGFA JAM2 F11R CADM1 LGALS9 MPZL1 COL6A3 C4A PTPRC CD46 JAG1 PDGFB DLL1 TNXB COL4A2 PDGFC PTPRM NECTIN3 ESAM COL6A2 LAMB1 ADGRE5 SEMA3C APP PECAM1 COL4A1 ADM COL1A2 LAMA4 GAS6 ANGPTL4 COL1A1 THBS1 CD99 PDGFD HGF CXCL3 FGF2
Column: 40104_2025_1265_MOESM5_ESM.xlsx-SCK_SAT_CellChat-ligand

Genes (34): PTPRM CD74 PTPRC CD47 KDR CR2 FLT1 EPHB4 IGF1R F11R AXL PDGFRA CADM1 MRC1 ACKR1 NECTIN2 MERTK PECAM1 CD99 MPZL1 CDH5 MET NOTCH2 PLXNA2 FGFR1 JAG1 CALCRL CD55 PDGFRB HAVCR2 JAM2 CD44 ESAM CD36
Column: 40104_2025_1265_MOESM5_ESM.xlsx-SCK_SAT_CellChat-receptor

Genes (17): PTPRC HGF CDH5 CD99 PTPRM ADGRE5 IGF1 APP CRYGC MPZ F11R CD46 CALCR VEGFA PECAM1 ESAM THBS1
Column: 40104_2025_1265_MOESM5_ESM.xlsx-SCK_SAT_CellChat-pathway_name; 40104_2025_1265_MOESM5_ESM.xlsx-SCK_SAT_CellChat-Pathway

Genes (24): LGALS9 PECAM1 ANGPTL4 JAM2 CSF1 PDGFB SPP1 CDH5 VEGFA LAMA4 ADM LAMC1 APP CD46 PTPRM GAS6 LAMB2 PTPRC CD99 THBS1 CCL14 LAMB1 ESAM CXCL3
Column: 40104_2025_1265_MOESM5_ESM.xlsx-NK_VAT_CellChat-ligand

Genes (18): JAG1 ESAM JAM2 CD74 PTPRC PTPRM CD99 CDH5 AXL CD36 CSF1R KDR CD47 PDGFRA PECAM1 MRC1 CALCRL ACKR1
Column: 40104_2025_1265_MOESM5_ESM.xlsx-NK_VAT_CellChat-receptor

Genes (14): THBS1 SPP1 ESAM PECAM1 VEGFA CDH5 CD46 APP PTPRC CALCR PTPRM CD99 CRYGC F11R
Column: 40104_2025_1265_MOESM5_ESM.xlsx-NK_VAT_CellChat-pathway_name; 40104_2025_1265_MOESM5_ESM.xlsx-NK_VAT_CellChat-Pathway

Genes (55): CD34 JAG1 PTPRM NECTIN3 CDH5 CD46 ADM VEGFC EFNB2 COL6A3 DLL1 LGALS9 MIF ESAM VEGFA CADM1 C4A LAMA4 CD99 PECAM1 PDGFB SPP1 CCL14 LAMA3 LAMA2 FGF2 FGF10 HGF APP PDGFC COL1A2 CSF1 BMP6 F11R SEMA3A LAMC1 COL4A2 IGF1 CADM3 ADGRE5 COL4A1 GAS6 CXCL3 MPZL1 JAM2 COL1A1 TNXB ANGPTL4 LAMB2 SEMA3C IGF2 JAG2 PTPRC SEMA6A LAMB1
Column: 40104_2025_1265_MOESM5_ESM.xlsx-SCK_VAT_CellChat-ligand

Genes (34): CDH11 IGF1R EPHB4 MRC1 CSF1R FGFR1 PTPRC JAM2 PTPRM ESAM MET CD74 ACKR1 CADM1 MERTK CD99 NOTCH2 AXL CR2 PLXNA2 CD55 FLT1 KDR CALCRL MPZL1 JAG1 CD44 PECAM1 F11R SELP CADM3 PDGFRA CDH5 NECTIN2
Column: 40104_2025_1265_MOESM5_ESM.xlsx-SCK_VAT_CellChat-receptor

Genes (19): MPZ VEGFA CALCR MIF CD46 CD34 ESAM PECAM1 CD99 IGF1 SPP1 PTPRM HGF APP CDH5 CRYGC ADGRE5 F11R PTPRC
Column: 40104_2025_1265_MOESM5_ESM.xlsx-SCK_VAT_CellChat-pathway_name; 40104_2025_1265_MOESM5_ESM.xlsx-SCK_VAT_CellChat-Pathway

Paper: PMC12450340 (part 3 of 3)
